Gene lists read by software from the paper's tables and supplementary files (Rummagene). Names were converted to human gene symbols, whatever the organism studied; row order is not kept.

Genes (7): ATP5F1A, HNRNPH1, RIMBP2, SCD, SLC1A2, TMEM47, UBE2V2
Column: 1746-6148-6-34.nxml--Gene_symbol
Caption: showed that there was a significant association of UBE2V2 (p = 0.0274, SEM = .**3**)  Sex effect on expressionATP5A1CALM2UBE2V2ZNF227GLT1

Genes (5): ATP5F1A, CALM2, SLC1A2, UBE2V2, ZNF227
Column: 1746-6148-6-34.nxml--Gene
Caption: showed that there was a significant association of UBE2V2 (p = 0.0274, SEM = .**3**)  Sex effect on expressionATP5A1CALM2UBE2V2ZNF227GLT1

Paper: PMC2898780
